Paper: PMC6040081
Gene lists read by software from the paper's tables and supplementary files (Rummagene). Names were converted to human gene symbols, whatever the organism studied; row order is not kept.

Column: 13690_2018_Article_276.nxml--Criterion
Genes (5): C7, C2, C3, C6, C4A
